Paper: PMC8258949
Gene lists read by software from the paper's tables and supplementary files (Rummagene). Names were converted to human gene symbols, whatever the organism studied; row order is not kept.

Column: 13023_2021_Article_1889.nxml--Gene
Caption: on the observations of Duker et al., describing the survival of 66 RCDP patients [**2**]  Current RCDP disease prevalence estimated by gene and populationEstimated number of patientsPEX7GNPATAGPSFAR1PEX5 (PTS2 domain)Total
Genes (5): AGPS FAR1 GNPAT PEX5 PEX7
